Paper: PMC8389909
Gene lists read by software from the paper's tables and supplementary files (Rummagene). Names were converted to human gene symbols, whatever the organism studied; row order is not kept.

Column: jp0c11151.nxml--neuropeptide
Caption: the neuropeptides contain 3–20 amino acid residues, while others comprise 21–40 amino acid residues. **Table 1**  Neuropeptides, Their Length Sequences, Their Structural Features, and Their Neuroprotective EffectsNPKNPGNKANKBSPVIPNPWNPY
Genes (7): NPW, OPA1, TAC3, NPY, TFF2, TAC1, VIP
